Paper: PMC11040356
Gene lists read by software from the paper's tables and supplementary files (Rummagene). Names were converted to human gene symbols, whatever the organism studied; row order is not kept.

Column: ADVS-11-2303379-s002.pdf-54-Unnamed_0
Genes (9): CTNNB1, APC, TP53, FLT3, SMO, PIK3CA, KRAS, PTEN, ABL1

Column: ADVS-11-2303379-s004.xlsx-BaGFoot_Pooling_PDOX_PDO-name
Genes (81): TLX1, FIGLA, SNAI1, JUN, JUNB, ID4, FOSL2, GFI1B, RUNX1, SOX3, MITF, SOX17, AHR, KLF4, SOX10, CREB3, PTF1A, TFEB, IRF7, SIX2, FOSL1, SOX15, SIX1, FOXD2, IRF9, USF2, HOMEZ, MEF2B, SP1, FOS, EGR2, SOX2, KLF12, HMGA1, KLF16, NFIC, NFIA, CDX2, KLF3, IRF2, PRDM6, SNAI2, SP4, RREB1, KLF6, JUND, NFIB, FOSB, TBP, TFDP1, PRRX1, RUNX3, KLF14, KLF1, GLI3, KLF9, TFE3, ATOH1, KLF5, HEY1, EVX2, SP2, MYCN, MEF2C, KLF13, MLX, TCF7, HES5, ATF3, SOX13, BATF, SP3, USF1, KLF8, MYF6, MAZ, MTF1, EGR1, IRX2, MEF2A, ASCL2

Column: ADVS-11-2303379-s004.xlsx-BaGFoot_Pooling_PDOX_Patient-name
Genes (50): NFYA, ETS1, MEIS1, NFYC, BACH2, HNF1B, FOXI1, NR1H2, NFYB, FOSL1, CPEB1, EMX1, CEBPZ, BATF, ZFX, MAFK, RORC, FOS, ELK4, LHX4, NFE2, HNF4G, JUND, MEOX2, ZFHX3, FOSB, IRF8, AHR, FOXF2, SPI1, IRF4, GABPA, ELF2, JUN, FOSL2, IRF9, LHX3, ZBED1, MECP2, PDX1, JUNB, BARX2, ELK1, RXRG, FOXB1, EVX2, PAX4, MBD2, HNF1A, HNF4A

Column: ADVS-11-2303379-s004.xlsx-BaGFoot_Pooling_PDO_Patient-name
Genes (59): PAX3, TFE3, ELF1, HMGA1, ELK4, ELF2, EHF, ATF3, FOXI1, GATA2, PDX1, FOXC1, NFYA, ALX4, HNF1A, ALX3, LHX3, SNAI1, SOX13, CPEB1, FOXJ2, FOXF2, TCF7, GABPA, SPDEF, TEAD2, FOXB1, PAX4, BARX2, MEOX2, NFYC, LMX1B, TFEB, USF1, HNF1B, FOXA1, FOXA2, FOXA3, ETV1, ETS1, ELK3, LMX1A, PAX7, FOXD2, RXRG, PPARG, ELK1, ID4, CEBPZ, NFYB, GATA1, TFCP2, MITF, ZFHX3, SOX15, FOXF1, MTF1, SNAI2, RAX2

Column: ADVS-11-2303379-s004.xlsx-TOBIAS_BINDetect_for_Overlap_TF-Name
Genes (17): HMGA1, EVX2, BATF, JUNB, SOX15, FOXD2, FOSL2, FOSB, SOX13, SNAI1, FOS, JUN, JUND, ID4, TCF7, SNAI2, FOSL1

Column: ADVS-11-2303379-s004.xlsx-BaGFoot__19-106_PDOX_PDO-name; ADVS-11-2303379-s004.xlsx-BaGFoot_19-187_PDOX_PDO-name; ADVS-11-2303379-s004.xlsx-BaGFoot__19-192_PDOX_PDO-name; ADVS-11-2303379-s004.xlsx-BaGFoot_19-245_PDOX_PDO-name; ADVS-11-2303379-s004.xlsx-BaGFoot_CRC403_PDOX_PDO-name; and 1 more
Genes (483): SPIC, LBX2, NFIB, ISL1, IRF2, NR1H3, GMEB2, FOXP1, SOX3, USF1, MECOM, ZNF18, MYF6, GLI1, FOXO3, FOXD3, FOXC1, NRF1, EPAS1, KLF6, SOX21, PAX8, MSX1, RELB, MYB, SOX18, ARNT, ASCL1, SPZ1, ZIC2, GRHL1, AHR, EVX2, ZIC3, IRX3, KLF3, ATOH1, IRX2, HIC1, ALX4, ALX3, DLX5, VDR, STAT6, CLOCK, FEZF1, PROP1, IRF7, MAFA, IRF8, PAX3, HNF1A, PURA, SOX15, MAZ, GATA4, XBP1, PPARD, DUX4, TBX4, ZNF146, TP73, GCM2, MBD2, E2F3, NR6A1, IRF5, EMX1, TBX19, HNF4G, NR2C2, NFIC, NFKB1, FOXP3, FOXA2, ESR2, OTX2, TAF1, DRGX, GSX2, NR1D1, FOXF1, TAL1, MAF, FOSL2, NR4A3, PITX1, KLF16, ERG, NFAT5, TEAD4, PRRX2, RAX2, ZNF76, IKZF1, MEOX1, EMX2, ZFP28, TGIF1, MYOG, SOX5, RFX3, MAFG, GSC, FEV, FLI1, PITX3, PRRX1, SP2, ZFP82, ETV6, PRDM6, KLF14, NFKB2, CEBPB, MEF2B, GSX1, DLX4, VEZF1, RARG, DUXA, MAX, EGR4, NFIL3, BACH2, FOXQ1, SP4, GBX1, MITF, BARX1, HSF2, NFYB, SRF, SCRT1, EOMES, ELF3, ELK1, GATA2, TLX1, NANOG, RUNX2, LHX8, RORC, CPEB1, TGIF2, PAX2, LHX6, MYNN, PAX1, OVOL1, BACH1, CDC5L, ATF7, JUND, OLIG2, FOXJ3, ISL2, CTCFL, MYOD1, TEAD2, TBX21, TEAD3, MEF2C, E4F1, ELF1, ZEB1, CDX2, ELF5, SIX1, CEBPG, FOXH1, EGR3, SOX4, TFAP4, RORA, ZFHX3, KLF15, PAX4, HBP1, RXRB, MTF1, SP3, FOXK1, FOXO4, E2F5, PATZ1, TBX5, NR3C2, LMX1A, RUNX3, KLF4, USF2, MEIS3, NR1H4, RXRA, MAFB, MIXL1, HEY2, MZF1, PBX1, INSM1, HES1, ETV7, GATA6, CTCF, CXXC1, NOBOX, FOXL1, JUNB, E2F2, FOXF2, REL, TBX15, PRDM1, BPTF, RARA, GLIS1, VSX1, NRL, LMX1B, BATF, CEBPE, CEBPZ, SMAD4, TCF12, TBR1, NFIA, MNX1, KLF1, NOTO, CUX2, MEF2D, CREB3, ETV5, PTF1A, MEIS1, ISX, FOXG1, SOX13, SCRT2, GATA1, EGR1, ESX1, GSC2, NEUROG2, SOX9, GRHL2, FUBP1, NFYC, SRY, FOXD2, DLX3, TBX20, ID4, SMAD2, ATF1, ARX, CENPB, STAT3, ELK3, EHF, FOXO1, LHX4, ETS1, HLF, TP53, DLX1, PAX7, BMAL1, FOXI1, STAT2, SP1, BRCA1, ETV1, STAT1, ESR1, E2F4, SPIB, ELK4, NR3C1, SMAD1, CRX, ZIC4, HAND1, CDX1, FOXM1, ELF2, SOX11, GLI3, SNAI2, ESRRB, FOXA1, ALX1, NFE2, DMRT1, TFCP2, TFE3, NR2C1, SHOX2, EBF1, OVOL2, NR2E3, PBX3, AIRE, CEBPD, DDIT3, NR1I3, E2F7, VENTX, LHX9, GABPA, MEIS2, ZNF8, HESX1, HINFP, ETV2, RXRG, ASCL2, HSF4, GCM1, WT1, PLAG1, MECP2, FIGLA, RFX5, ZIM3, MEOX2, SIX2, TFDP1, SPDEF, FOSB, ZNF85, NR2F6, ETS2, EVX1, JUN, LEF1, PITX2, ESRRA, PAX6, RREB1, FOXC2, RUNX1, DPRX, ARNT2, ATF4, CSTA, GFI1, HSFY1, BARX2, RBPJ, THAP1, MESP1, ATF3, DBP, OTX1, TFEB, HIF1A, SPI1, NR4A1, HMX3, IRF1, FOXJ2, TCF7, ATF6, PROX1, REST, RARB, MEF2A, DMBX1, ETV3, ZFP42, FOS, CREB1, VAX2, HMGA2, GLIS3, HEY1, SOX2, TEF, TBP, PPARG, NR1H2, MYCN, NFYA, OSR2, GLIS2, IRF3, NR1I2, HOMEZ, MLX, HSF1, FOXO6, GBX2, FOXA3, ETV4, ZBTB6, HNF1B, BCL6B, MAFK, ZBED1, SOX17, TBX3, PPARA, NR0B1, KLF12, MAFF, PAX5, NR2E1, TBX1, FOXP2, KLF5, SNAI1, GFI1B, HMGA1, ONECUT1, ZIC1, ZBTB4, GLI2, IRF9, LYL1, PRDM4, TEAD1, E2F6, PDX1, GATA5, CEBPA, HES5, HNF4A, RFX2, RFX4, FOXD1, NR4A2, SOX7, HMX1, SHOX, SMAD3, TCF4, HLTF, KLF9, E2F8, SOX10, RAX, NR5A2, TBX2, DLX2, HIC2, VSX2, HES7, E2F1, EGR2, ESRRG, BATF3, JDP2, FOXB1, MYC, ZNF41, CREB5, RFX1, KLF8, STAT4, ATF2, LHX2, SALL4, PBX2, LHX3, OLIG1, FOSL1, IRF4, KLF13, VAX1, MXI1, DLX6, SOX1, OLIG3, CUX1, MSX2, HMX2, CREM, BCL6, GATA3, ZFX, SOX8

Column: ADVS-11-2303379-s006.xlsx-OVERALL_joined_KLF14_EGR2_PDOX-Gene
Genes (24): RAB37, JUN, CEBPA, SMAD7, ACAA2, JUNB, PHYHIP, KLF4, IER2, OTUD1, TCEA3, SLC36A1, CLTB, POU2F3, NR4A1, KLF2, SLC41A2, B3GNT7, EGR3, ERF, RASD1, IQGAP2, EPHA4, TNFAIP3
